Gene lists read by software from the paper's tables and supplementary files (Rummagene). Names were converted to human gene symbols, whatever the organism studied; row order is not kept.

Genes (411): AREL1 ARIH2 DZIP3 GLMN H2BC5 H2BC9 HECTD1 HECTD2 HECTD3 HECW2 HERC1 HERC3 HERC4 KIF12 KIF16B KIF19 KIF1B KIF20B KIF21B KIF26B KIF27 KIF6 KIFC2 KRABD3 KRABD4 LONRF1 LRSAM1 MEX3C PJA1 PJA2 PRDM7 PSMA4 PSMB2 PSMB4 PSMB5 PSMB6 PSMB7 PSMC1 RAB11A RAB12 RAB15 RAB19 RAB20 RAB22A RAB25 RAB26 RAB29 RAB2B RAB30 RAB32 RAB37 RAB38 RAB39B RAB3B RAB3C RAB40A RAB40B RAB40C RAB41 RAB42 RAB44 RAB7B RLIM RNF114 RNF115 RNF130 RNF138 RNF14 RNF144B RNF182 RNF19A RNF217 RNF220 RNF25 RNF6 SH3RF1 TRAF7 TRAIP TRIM11 TRIM36 TRIM37 TRIM39 TRIM4 TRIM50 TRIM9 UBE2D4 UBE2H UBE2Q1 UBE2Q2 UBE2R2 UBE3B UBE3C UBE3D UBOX5 UBR1 UBR2 UNKL USP17L1 USP17L10 USP17L11 USP17L12 USP17L13 USP17L17 USP17L18 USP17L19 USP17L2 USP17L20 USP17L21 USP17L22 USP17L3 USP17L4 USP17L5 USP17L8 ZFP14 ZFP2 ZFP28 ZFP30 ZFP37 ZFP69 ZFP69B ZFP90 ZIK1 ZIM2 ZIM3 ZKSCAN1 ZKSCAN3 ZKSCAN4 ZKSCAN5 ZKSCAN7 ZNF10 ZNF100 ZNF101 ZNF112 ZNF114 ZNF12 ZNF124 ZNF133 ZNF135 ZNF136 ZNF138 ZNF140 ZNF141 ZNF154 ZNF155 ZNF157 ZNF160 ZNF169 ZNF17 ZNF175 ZNF18 ZNF180 ZNF184 ZNF189 ZNF19 ZNF197 ZNF2 ZNF20 ZNF202 ZNF205 ZNF208 ZNF212 ZNF213 ZNF214 ZNF215 ZNF222 ZNF224 ZNF225 ZNF226 ZNF227 ZNF230 ZNF233 ZNF234 ZNF235 ZNF248 ZNF25 ZNF250 ZNF253 ZNF254 ZNF256 ZNF257 ZNF26 ZNF263 ZNF264 ZNF266 ZNF267 ZNF268 ZNF28 ZNF282 ZNF285 ZNF287 ZNF3 ZNF30 ZNF300 ZNF302 ZNF304 ZNF311 ZNF317 ZNF320 ZNF324 ZNF324B ZNF331 ZNF333 ZNF334 ZNF337 ZNF33A ZNF33B ZNF34 ZNF343 ZNF347 ZNF354A ZNF354B ZNF354C ZNF37A ZNF382 ZNF383 ZNF394 ZNF41 ZNF415 ZNF416 ZNF417 ZNF418 ZNF419 ZNF425 ZNF426 ZNF429 ZNF43 ZNF430 ZNF431 ZNF432 ZNF433 ZNF436 ZNF439 ZNF440 ZNF441 ZNF442 ZNF443 ZNF445 ZNF446 ZNF45 ZNF454 ZNF460 ZNF468 ZNF470 ZNF471 ZNF479 ZNF480 ZNF483 ZNF484 ZNF485 ZNF486 ZNF490 ZNF492 ZNF493 ZNF496 ZNF500 ZNF506 ZNF510 ZNF514 ZNF517 ZNF519 ZNF528 ZNF529 ZNF530 ZNF540 ZNF543 ZNF544 ZNF546 ZNF547 ZNF548 ZNF549 ZNF550 ZNF551 ZNF552 ZNF554 ZNF555 ZNF556 ZNF557 ZNF558 ZNF559 ZNF560 ZNF561 ZNF562 ZNF563 ZNF564 ZNF565 ZNF566 ZNF567 ZNF568 ZNF569 ZNF570 ZNF571 ZNF573 ZNF577 ZNF582 ZNF583 ZNF584 ZNF585A ZNF585B ZNF586 ZNF587 ZNF589 ZNF595 ZNF596 ZNF597 ZNF599 ZNF600 ZNF605 ZNF606 ZNF607 ZNF610 ZNF611 ZNF613 ZNF614 ZNF615 ZNF616 ZNF619 ZNF620 ZNF621 ZNF624 ZNF625 ZNF626 ZNF627 ZNF641 ZNF649 ZNF655 ZNF658 ZNF660 ZNF662 ZNF664 ZNF665 ZNF667 ZNF668 ZNF669 ZNF670 ZNF671 ZNF675 ZNF676 ZNF677 ZNF678 ZNF679 ZNF680 ZNF681 ZNF682 ZNF684 ZNF688 ZNF689 ZNF691 ZNF692 ZNF696 ZNF697 ZNF699 ZNF700 ZNF701 ZNF703 ZNF705A ZNF705D ZNF705G ZNF706 ZNF707 ZNF708 ZNF710 ZNF711 ZNF713 ZNF714 ZNF716 ZNF717 ZNF718 ZNF721 ZNF724 ZNF726 ZNF727 ZNF730 ZNF732 ZNF736 ZNF738 ZNF74 ZNF740 ZNF746 ZNF747 ZNF749 ZNF750 ZNF75A ZNF75D ZNF761 ZNF764 ZNF77 ZNF770 ZNF771 ZNF774 ZNF775 ZNF776 ZNF777 ZNF778 ZNF782 ZNF785 ZNF786 ZNF79 ZNF790 ZNF791 ZNF792 ZNF793 ZNF799 ZNF804B ZNF839 ZNF860 ZNF92 ZNF99 ZNRF1 ZNRF2 ZSCAN25 ZSCAN32
Column: sj-xls-2-bbi-10.1177_11779322211013350.xls-S1-Supplementary_Table_S1_The_complete_list_of_831_human-p_vivax_protein_associations; sj-xls-2-bbi-10.1177_11779322211013350.xls-S2-Unnamed_1; sj-xls-3-bbi-10.1177_11779322211013350.xls-S1-Supplementary_Table_S1_The_complete_list_of_831_human-parasite_protein_associations; sj-xls-3-bbi-10.1177_11779322211013350.xls-S2-Unnamed_1; sj-xls-3-bbi-10.1177_11779322211013350.xls-S6-Supplementary_Table_S6_The_list_of_orthologous_pairs_of_411_human_and_parasite_proteins_found_in_EggNOG_5_0_database
Caption: sj-xls-2-bbi-10.1177_11779322211013350 – Supplemental material for Prediction of Human-Plasmodium vivax Protein Associations From Heterogeneous Network Structures Based on Machine-Learning Approach  Click here for additional data file

Genes (62): AREL1 ARIH2 DZIP3 GLMN HECTD1 HECTD2 HECTD3 HECW2 HERC1 HERC3 HERC4 LONRF1 LRSAM1 MEX3C PJA1 PJA2 PSMA4 PSMB2 PSMB4 PSMB5 PSMB6 PSMB7 PSMC1 RAB37 RAB44 RLIM RNF114 RNF115 RNF130 RNF138 RNF14 RNF144B RNF182 RNF19A RNF217 RNF220 RNF25 RNF6 SH3RF1 TRAF7 TRAIP TRIM11 TRIM36 TRIM37 TRIM39 TRIM4 TRIM50 TRIM9 UBE2D4 UBE2H UBE2Q1 UBE2Q2 UBE2R2 UBE3B UBE3C UBE3D UBOX5 UBR1 UBR2 UNKL ZNRF1 ZNRF2
Column: sj-xls-2-bbi-10.1177_11779322211013350.xls-S5-Unnamed_1; sj-xls-3-bbi-10.1177_11779322211013350.xls-S5-Unnamed_1

Paper: PMC8212370
